Gene lists read by software from the paper's tables and supplementary files (Rummagene). Names were converted to human gene symbols, whatever the organism studied; row order is not kept.

Genes (2014): TMEM160, SSBP1, RDX, SSR1, UFD1, MGLL, ABHD10, FOXRED1, DDX46, SLC35A2, SF3B1, LSR, DPM1, RPL36, RPL31, NAXE, MIA2, MATR3, BCAP29, EEA1, CHTOP, GATM, ATP6V1D, TMEM41B, FXN, ERLEC1, TM7SF2, HADHA, ORMDL2, POLDIP3, TMEM87A, RNF170, YIPF6, RPL22, SRPK2, ACIN1, C6orf120, APOH, AP1S1, AK2, G3BP2, MTCH1, HSD17B12, TRABD, ALG9, PPIA, AGT, APMAP, SAR1A, NRAS, SQSTM1, SEC23A, ACAD8, ALDOC, OFD1, ANXA5, SNRPE, LBR, ITFG1, PDIA3, ACAA2, EEF1A1, AMBP, HCCS, PABPN1, ACAA1, CALD1, PRPF6, RUSF1, SCO2, ATP6V1B2, ADAM9, GLS, PA2G4, UGCG, JUP, FBLN1, VAMP3, MESD, HSD17B11, CCDC134, CPSF6, MFSD8, CDS2, MRRF, ECE1, PKM, CLTA, SRSF1, PEX13, AP2M1, SURF1, KRT8, HSPA9, LMO7, AARS2, ATP5F1B, YBX1, XRN2, B3GALT6, EARS2, GNA13, INSR, C1orf35, MPV17, SLC25A24, OPA1, TBC1D20, STOM, HEBP1, HMOX1, TPD52, EMC3, SPTAN1, LMAN1, GK, EPB41L5, ACAD11, PTCD3, SEC22B, VAPA, MRPL21, PGRMC2, SDC1, GOLGA5, DGAT1, RBM8A, GATD3, SAFB, DLD, MRPL43, DDX5, RPS27L, MRPL4, MRPL38, TMTC3, NUFIP2, PRKAR2A, MLEC, ETFB, VAMP7, GGCX, STX6, USE1, PRPF19, SCCPDH, MDH2, SERINC3, LETM1, IARS1, IDH1, HSD17B4, VTN, TPM3, PTMS, FGG, PRXL2A, RPL38, PCYOX1, DKC1, MRPL39, FLOT1, RANBP2, MAP4, MRPL46, TIMM23B, TFIP11, MT-ND5, GLUD2, AP2B1, HERPUD1, SLC25A1, RCN2, CMC2, EIF4A1, CTNNA1, VIM, MICU2, C3, MTHFD2, ZC3HAV1, ENTPD5, RPL11, SLC12A2, MRPS23, PTPN1, PLBD1, PTGES2, ATL3, SPPL2A, PRORP, CTNND1, LAMP2, ARL6IP4, P4HA1, AP1B1, HNRNPA2B1, WDR26, STT3A, MRPS22, BCKDHA, ACOT13, TF, VTI1B, DNAJC1, CYBC1, AP2A2, NDUFAF2, LSM8, STT3B, PI4K2A, PRKD3, MIX23, EPB41L2, LONP1, RPS26, RPL37A, CDK5RAP3, ENAH, TMX3, ATL2, STX12, NDUFB8, SMU1, ACOT9, HAX1, DECR1, GPRC5C, ABHD16A, REEP6, GOLGA7, APLP2, DHX15, RAB5C, SLC25A10, ADGRG6, SDHA, PC, SRPRA, CORO7, CLASP2, RPS15, ALDH5A1, AK3, HM13, TMEM161A, RUVBL1, GANAB, ITGB5, SRSF11, STX16, MRPS25, RAB35, ENY2, L2HGDH, RAB34, IDH3B, GULP1, LARP1, ADAM10, RBM15, SF3B6, ACSL4, H1-10, IGSF1, PCK2, MBOAT7, YTHDF1, PARP1, PRPF40A, ZC3H13, YPEL5, YWHAQ, SLC22A9, ASGR1, ACAD9, RAB5A, ACO2, FCGRT, TIMM13, MRPL22, VAMP5, GSTP1, PDIA6, SND1, MACROH2A1, NT5DC2, IGF2, ITM2B, SLC39A1, RARS1, PMPCA, LTBR, CLDN6, ATP5MG, COPB2, RTN4IP1, CCT4, COL2A1, ENO1, VASP, TM9SF4, LCLAT1, MAN2A1, RPL28, SDHD, TST, UBXN4, HSD17B2, POLDIP2, NDUFS1, EEF1G, UCHL1, YIF1B, PQBP1, CLCC1, RPS3A, ECI1, LDAH, ISCA1, CCT7, SLC1A5, GNB1, ZC3H14, HIBCH, GLDC, ACP2, SLC39A9, TPI1, ISCU, HEXB, PSMB1, NARS2, ACADSB, POGLUT2, MTREX, MRPL24, PRPF3, TXN, RAB3B, MANBAL, LARP4, MRPL53, COX4I1, SFPQ, B4GALT4, MPC1, F2, KARS1, UBA52, GRSF1, HS2ST1, ATP5F1C, MYO1C, TMT1B, PRDX2, SLC4A2, KRT10, GALNT2, TRIM28, U2AF2, PPIL1, ATRN, CEMIP2, NDUFB5, PAXBP1, FKBP4, CLGN, EGFR, PPIG, ARPC2, NAPG, SNAP29, ATP6V0A2, MRPS2, LRPAP1, P2RX4, DNAJB11, SNRPC, STBD1, BCAM, COA7, TOMM5, SEC61G, CRNKL1, SEC13, HNRNPA0, DSG2, H2AC18, COX6C, EIF3D, ABCE1, CYP51A1, RPL35, NFU1, SVIP, MTCH2, PGAM5, PTDSS2, SORT1, GRN, RTN3, LYZ, AGRN, LSM14A, TSPAN3, SEC62, TMEM109, RARS2, GOT2, GPHRA, ACSL3, RPS13, CDC40, TM9SF1, EMC7, CCDC9, PEX3, PTRH2, HNRNPC, LDLR, SYNGR2, QPCTL, RPL18, DLST, EIF2S1, ALDH6A1, REEP5, NDUFB4, LMF2, DHX35, SEC11A, LAMP1, NIPSNAP2, GPR108, PEX14, AGPAT2, RPL7A, ISY1, YME1L1, C18orf32, STX10, LMNA, SCAMP3, NAP1L1, TOMM40, SEC61A1, COPA, TOM1, PHB2, KHSRP, SRP9, KRT14, PGRMC1, RAB7A, RAB12, NPM1, LAD1, TMEM167A, MRPL11, ACOX1, VDAC3, WDR83, PRCC, IER3IP1, DNAJA3, TMEM43, PCYT1B, RPL6, SFT2D3, RAB14, MRPS9, SCARB1, TIMMDC1, SRRT, TPD52L2, RPL26, NME3, SQLE, CRAT, EZR, NCLN, ESYT2, RAP2C, ABHD12, PDE3B, CNPY3, POFUT1, SLC25A20, TM4SF5, SAFB2, IMMT, VASN, SOD2, MRPS30, CNN2, CHMP4B, HNRNPH1, NDUFS4, OSBP, RPL8, SERINC1, TUBB6, COPB1, TMUB2, TMEM245, MANF, MRPS18B, XTBD1, FTL, PRDX3, GNAQ, AIG1, GFM1, TOR1B, DAGLB, BAIAP2L1, GOLIM4, EIF4G1, SLC25A5, MCCC1, SPTBN1, GOLT1B, FKBP10, ALDH18A1, TCOF1, PPIE, RPS28, NDUFS5, SLC35A5, SNRPD1, TOR1AIP2, HNRNPUL2, CTSA, LUC7L, FIP1L1, RAP1B, DIABLO, THOC2, GGH, TSPAN13, TGOLN2, TOP1, FN1, AP3S1, NUP214, PLOD1, CLPB, ERGIC1, RPS27, RNPS1, DAP3, NDUFA9, TCP1, PPT1, DHX9, CHCHD4, HADH, CLDN1, THOC1, FKBP9, UQCR10, RDH11, GNAI3, CD320, FGFR1, SDC2, STX5, SLC60A2, SNRPB2, UPF1, YIF1A, EPRS1, SUPV3L1, ATP5F1D, NECTIN3, MCCC2, HRNR, DDX17, PGD, FASTKD2, COX17, HSDL2, ATP6V0A1, CNPY2, LEPROT, NID1, DNAJC13, CLTB, HACD3, CWF19L2, FSCN1, RPL9, KPNA2, SYF2, JTB, TMEM11, ALG1, GSR, NCBP2, SNTB1, PDHX, CERS2, SUOX, YBX3, DBN1, CCT2, BSG, SNRPD2, SUCLG1, NUP155, MT-ATP6, SLC43A1, MRPL44, MARCKSL1, KRT9, H3C1, DYNLL1, CYB5R3, ACTC1, CPSF1, TOMM20, CFAP20, LRPPRC, P4HA2, TMEM97, ESYT1, TIMM44, BAZ1B, RHOA, HSPA5, NFXL1, SRP14, RRAS2, MPZL1, SCARB2, STX8, HBA1, SDHB, SEC16A, SLC6A6, RPL32, RBM42, RBM22, MGST1, ATP6V1H, ARHGEF2, ANGPTL3, GBF1, THOC3, DECR2, GCDH, ATAD3A, PCSK9, TOMM22, LNPEP, FAM151A, EPHX1, PROS1, TMBIM6, VCP, RBMX, RAC1, USO1, SSR3, ATP6V1C1, BCLAF1, TRA2B, CDC42SE2, COA3, ORMDL3, FDFT1, ACOT2, RPL12, B3GAT3, TIMM50, NEU1, MAPRE2, HSP90B1, EIF3CL, MPC2, SLTM, NUCB2, MRPS11, F11R, RPL13A, CENPV, SRP68, PLA2G12B, YTHDC1, HLA-A, RPS7, SLC25A11, UFL1, TIMM10B, MPV17L2, GNG5, BCS1L, SLC29A1, STRAP, SNRNP70, RPL23, HMGA2, LUC7L2, PRMT1, ALG3, TMED10, RETREG3, FH, P3H1, SEL1L, MASP1, OAT, COX15, SSR4, KRAS, KRT18, PRCP, GLB1, CLINT1, RAD23B, CD59, CCDC47, FADS1, SLC25A3, CYP20A1, RPS2, RHOT2, OCIAD1, MTHFD1L, TLN1, BANF1, SUGP2, KRT16, PRPF4, PI4K2B, GCAT, CLN3, MGAT1, RAB9A, AFG3L2, ORM1, NDC1, PLOD3, APOB, VMP1, ARFRP1, TAF5, PIGS, RIDA, PKP2, RAB5B, PCCB, SLC18B1, SLC35A3, AHSG, NDUFAF3, PDZK1, CLPTM1L, UQCRC1, PVR, CD7, SLC20A2, EIF3A, CDC50A, CANX, EIF3H, APOC2, VAPB, NDUFB10, SFT2D2, LNPK, RTN4, RDH13, MAN1A1, MMGT1, PHF5A, AIFM2, CAPZA1, C5, ATP9B, TIMCC, PYCR1, UQCC1, HYOU1, SEC63, ATP2B1, IGF2R, MRPS21, CERS6, RAB5IF, NDUFA13, PITRM1, CEPT1, DHX30, SCAMP2, ATP5PF, GOLM2, SMIM20, HDLBP, TMCO1, ENPP1, RMDN3, HIGD1A, NDUFAF1, CYB5R1, COX5B, SERPINA1, TSPAN6, ICMT, COA6, NONO, EPHX2, MOGS, ABCD1, LARS1, STXBP3, PNPT1, APOE, H3C15, PIGK, MAN1B1, ACTBL2, AGMAT, TARDBP, SF3B4, SLC19A2, RTN1, ZRANB2, TXN2, CCT3, TSPAN31, H2AC21, ALG2, SPCS2, TFAM, MRPL20, TXNRD2, KHDRBS1, ACTB, TIMM17B, TMED2, U2SURP, ATAD3B, GEMIN2, CTAGE15, ITIH2, FKBP11, EIF4A3, RPL24, ATG9A, TUBB2A, MYH14, MCFD2, UNC93B1, NCBP1, NUCB1, RPS5, ZMPSTE24, FXR1, RER1, GLUD1, A1CF, HSPB1, DDX20, SF3B3, CHP1, PRKAB2, NPTN, CAPRIN1, PTPRF, GNB2, NDUFV2, SLC39A6, FGFR4, RPL3, KIAA0319L, TECR, TICAM2, ARSL, CCT8, NAGPA, PMPCB, SLCO4C1, MAVS, HSPE1, RBP4, SUB1, PYCR2, SRPRB, RANGAP1, PROM1, MRPL13, RPS24, ERAL1, B4GALT5, STX4, VPS35, MRPS7, NCSTN, LMBRD2, TRA2A, RPS21, SLC30A7, PTDSS1, GPC6, COX6B1, EMD, YTHDF2, ITGA2, ARL5B, LRP5, ZW10, GNAS, SCD, MTTP, RPLP2, SLC12A9, MTERF4, NFS1, RAN, MYADM, MRPS15, NDFIP2, MRPL47, CD99, RAP1A, RPS17, ELOVL1, EPHB4, CHERP, ANO6, SLC35F6, H2BC18, MICOS10, RAVER1, RP2, PRDX4, SRSF3, PLXNB1, MPST, VAMP8, ERP44, RPLP1, CKAP4, TBL2, SRRM1, CLPTM1, SDC4, SYPL1, NCBP3, TRAM1, FAU, CHST3, COX5A, TRMT10C, LIN28B, CMTM3, CAPNS1, NDUFV1, NRP1, PRRC2C, ATP6AP1, SARS2, SF1, TMPPE, MYL12B, IFITM3, SLC71A2, SEL1L3, MT-ND3, HSPD1, SRSF4, RPS10, UQCRC2, TMEM14C, RPS18, RAB21, CERS5, PRKACB, LIN7A, NQO1, THBS1, RPL10A, CDC42, RPL13, RHOT1, LRRC59, PEMT, GHITM, RAP2B, STX18, ACOT8, IL1RAP, MDK, SRSF5, RHOG, CPS1, COCH, FAM162A, ERAP1, SCAMP1, ABCB1, ATP5PB, SLC35B2, TAF4, TMT1A, KIAA2013, ALG6, FKBP7, ATP6V0D1, DDX39B, LMNB1, SIGMAR1, TMX1, RAB10, PIGU, AP1G1, MRPS31, SF3B5, HSPA6, SRP19, ACTN1, ELOVL5, MGRN1, PDLIM5, TTC17, MRPL41, AAAS, HACD2, JAK1, SMNDC1, FASTKD4, EMC1, IQGAP1, PREB, TIMM9, RPL30, GLIPR2, UGGT1, KRTCAP2, ATXN2L, EWSR1, MRPS16, TVP23B, STUB1, ALDH4A1, ST13, GRPEL1, ACSL1, CNPY4, WTAP, MAOB, SLC3A2, RPS4X, TMEM106B, FUBP3, BCAP31, COPG1, FECH, TSPAN9, RAB11A, MRPL55, TMEM115, ME2, HSD17B10, EBP, PCMT1, UQCRFS1, ALG5, FGB, RAB2B, AHNAK, MRPL30, GNAI2, RPL21, SLC29A2, XRCC6, ERP29, VEZT, GEMIN5, PNPLA2, SCFD1, MRPL9, PRKDC, HNRNPD, AGK, TMEM50A, GPAA1, DPP4, CYB5B, TMEM70, MMUT, ERH, PDIA5, TMEM63B, ILF2, MINPP1, ARFGAP1, VIL1, RPL27A, YIPF5, ILF3, ITGA5, RAB2A, SCAP, DDX3X, RPL36AL, ERLIN2, TAF6, CSNK2A1, FGA, AIMP1, ITGA1, PHYH, RAB32, OTUB2, IDH2, HIBADH, SNW1, TMED9, BAG2, EMC8, FLNB, PPP2R1A, FTH1, ATP6V1F, UGT2B4, PLRG1, PLS3, RPL7, TPM4, ADGRL2, PLIN2, B4GALNT1, EMC2, NCEH1, SLC16A1, HNRNPH2, TGFBI, HSPA1A, CHMP1A, IGF2BP3, TMF1, CTSB, ALDH1B1, RPL18A, B4GALT1, MSMO1, TJP2, CCAR2, SMPD4, SRPK1, CD276, MYDGF, TMEM168, FURIN, TIPE1, ANXA6, TMED1, AHCY, STOML2, NOMO2, CD151, ANXA2, CRELD2, TUFM, CNN3, AP1M1, DHRS7, XRCC5, ARF4, HSPA8, SLC7A1, SERBP1, EEF1D, HACL1, MAGOH, FAF2, TSFM, SFXN2, AP1AR, SLC46A1, TMEM192, NDUFB6, MRPL51, RUVBL2, PZP, AGPAT1, PUF60, STAU1, RPL34, MT-CO2, CANT1, STIM1, EIF3M, CWC22, HNRNPA1, RALY, COL5A2, ARMCX3, CEP290, HMGCL, SLC39A7, PRDX1, ATP1B1, GEMIN8, AFP, SON, AGTRAP, RAB6A, GOLGA2, SRSF7, GLG1, NDUFA2, COLGALT1, ERLIN1, CLTCL1, SLC38A1, SNRPF, HARS2, PCBP2, RACK1, SLC27A4, TMEM214, DLGAP4, GCSH, ERGIC3, EFTUD2, ATP13A1, ELAC2, RPSA, SC5D, TMEM230, RPL23A, SAMM50, H3-3A, RPS8, HMOX2, NAT8, DMD, BTD, NUDT21, LAP3, RPS27A, RPS9, ACOX3, AP3M1, SLC16A7, SLC16A3, ARL6IP5, ATP5PD, QKI, MOV10, HMGCR, ATP2B2, FNDC3B, SCAMP4, YWHAH, FNDC3A, EIF3B, DDX41, IVD, ERMP1, MMAB, GLTPD2, EFCAB14, HNRNPH3, MXRA7, OCLN, OS9, SDHC, ATP5F1A, MRPL3, ATP1A1, DARS1, RPL17, UBAP2L, NTS, FASN, RPS16, UQCRB, DAG1, COXFA4, ALB, MDC1, FAM120A, TXNDC12, CDH17, RALA, SLC33A1, LEMD2, TOP2B, RPL35A, ETFA, DNAJC19, GPC3, SLC12A7, JADE2, MRPL28, ALDH2, DPM3, PDCD6IP, ABCB6, DDX6, PNN, WDFY1, EIF5A, SPTLC1, GORASP2, ZC3H11A, YIPF3, DERL1, YIPF2, CACFD1, HSP90AA1, ARPC4, VSNL1, FMR1, TMEM128, KPRP, SORCS2, VPS45, HACL2, HNRNPR, YWHAE, TUBB4B, SNRNP40, MRPS17, ACADVL, H1-2, TMEM179B, SRSF2, TOR1AIP1, NDUFS8, DTNA, ARCN1, PARK7, CLRN3, GATB, LMAN2, NNT, TFB2M, TMX2, ALDOA, ARMC10, MRPS26, NOMO1, YES1, YWHAZ, METTL15, LACTB, P4HB, COX7A2, PEG10, POR, NDUFA5, CD63, FXR2, TMUB1, SFXN1, NDUFB11, MFF, SLC31A1, WBP11, CLTC, RAB3D, HINT2, RDH10, TUBB2B, DAD1, ATP1A3, CPOX, ATP5MF, CHID1, TMEM258, LYSMD4, FUS, NUCLEOLIN, RPS3, NHP2, LDHA, TXNDC5, MMP15, SRSF9, FIS1, RAB4A, SLC38A2, MYH9, ATP5MJ, COX7C, JAG1, C9orf78, MRPS18A, NIPSNAP1, PPIB, PPIC, ICAM1, PRKRA, GNG12, CXADR, UQCRH, RPLP0, SNRNP200, HNRNPA3, ELMOD2, NHERF1, TUBA1C, BRI3BP, ARL6IP1, MYL6, AADAC, HNRNPU, VKORC1L1, PHB1, EHHADH, PLXNB2, NDUFS3, RABL3, CRTAP, SLC7A2, CTSD, VDAC2, ANPEP, ACTN4, MFN2, CDH1, SLC67A1, LAMB1, NSF, CDC5L, SPCS3, GPAT4, PTBP1, LRP1, TFRC, ITM2C, TOP2A, POFUT2, MRPL48, GBA1, G3BP1, ABHD3, ARL1, GUSB, COL14A1, SNRPA1, RPL14, S100A10, SUCLG2, CELF1, DNAJA1, EEF1E1, OGDH, ISOC2, LOXL4, CHCHD6, TDRKH, ATP7B, RPS15A, CDC42EP1, RPS6, NDUFS2, SLC25A18, HNRNPDL, EEF1B2, STX3, H1-5, USP39, TSPAN7, RPL5, CFL1, HADHB, RHOB, ATP5MK, CPT2, ARMC8, ERO1A, PALM, RAB43, MIA3, MRPL49, H2BC11, SNRPB, QSOX2, NUBPL, NDUFA12, SRSF10, LSM2, LIN7C, RPL4, B2M, BCAS2, FLNA, SLC61A1, HTATSF1, ERG28, GORAB, RPL15, DDX23, HSP90AB1, ASPH, S100A9, SMARCA1, EIF4G2, SYAP1, HGS, PSMA4, HNRNPM, MTMR1, M6PR, GID8, IQGAP2, PLD3, ALDH3A2, SF3A2, MICU1, HMGCS1, SPATS2L, CAPZB, LAPTM4B, NAPA, MRPL1, APOA1, TPP1, SEC61B, PTMA, U2AF1, PSIP1, HNRNPK, NECTIN2, LY75, EIF3I, MTDH, PPIF, LSM4, ECHS1, CYSTM1, RETSAT, LACTB2, TACC1, PSAP, AIFM1, SAR1B, LAMA5, ODR4, NLN, B4GAT1, ATAD1, RAB27A, SREK1, TOR1A, GOSR2, OBSCN, SART1, NINJ1, MOSPD2, ARID3A, GOLGB1, PPA2, GEMIN4, PECR, GPATCH1, SLC25A6, CISD1, GOLM1, LGR4, FASTKD5, TMBIM1, SERPINH1, NOP10, GNA11, SYVN1, CCN2, SRP72, CMTM6, CAP1, CNP, OXA1L, NPC2, IDH3A, TMEM41A, RPS12, ITGA6, OSTC, APP, RPL36A, SUMF2, SARDH, RANBP1, SLC17A5, NDUFB9, PCBP1, DLAT, MRPL15, NDUFC2, C1GALT1, KRT1, EDC4, AIMP2, CCPG1, EEF2, ECH1, FKBP2, TMEM131, SRSF6, ATP6V1A, TMEM165, NDUFAF4, AK4, MRPL27, ARF5, SLC12A4, LARS2, CLN6, RBM14, TMEM164, TAF10, ATP6V0C, CEACAM1, IMPDH2, TRAP1, PRPF31, ARGLU1, GC, H2AZ1, SLC39A14, CHMP4A, ACBD5, GNB4, THOC5, MDH1, TOMM70, C1QBP, CMC1, RPL27, RBM17, SLC1A4, TMED4, KPNB1, COMT, PRPF38A, PLD1, TMEM33, TM4SF4, MALSU1, SLC38A10, TIAL1, BUD31, RALB, COX20, DNAJC3, MRPL50, ZCCHC17, MFAP1, VMA21, EPHA2, GAA, TNFRSF10D, CPD, CHDH, YWHAG, ELAVL1, ACBD3, ATP5PO, CDC42SE1, GAPDH, SPTLC3, ARF3, NDUFV3, LSS, TM4SF1, RAB18, GOSR1, TPCN1, ALDH7A1, GNS, SPRYD7, IARS2, PBXIP1, CALR, PABPC1, COX7B, ACSS3, SNRPA, RPN2, SDF2, ITGAV, CTSC, TUBA1B, MRPL40, AQR, SDF4, LAMTOR1, ACADM, CSNK2B, MFN1, ACAT1, PLIN3, GLRX5, HNRNPL, SCP2, ATP6V1G1, MGAT4B, CLIC1, GPR107, PTPN2, VAT1, STRN3, CS, SLC5A6, TMEM205, GALNT7, GJA1, THOC7, CALM2, SF3A3, ADAR, HNRNPF, PABPC4, WFS1, JAGN1, NDUFA8, PDHA1, MRPS33, TMEM256, CLPX, ALYREF, NADK2, AGPS, ALCAM, NDUFA6, CHCHD3, ATP5ME, AUP1, CYC1, LRP6, RPL29, GNPAT, H4C1, GXYLT1, TRIM71, H1-1, PRKCSH, IKBIP, SNAP23, RPL10, IGF2BP2, ASAH1, PDLIM1, SGPL1, THBS4, ST6GAL1, HTATIP2, HDHD5, NENF, PRDX5, RAB11B, GPX7, RAB8B, TUBB, CWC27, MRPL14, CTNNBL1, HNRNPAB, EIF2S2, MRPS14, SYNCRIP, NUP210, CRYZ, MRPS34, PLGRKT, ATP2C1, DDRGK1, EIF4B, COL18A1, RPS11, SNU13, SURF4, THOC6, TMED3, CLU, EPCAM, ATP2A2, TMEM9, RBM25, RPL19, MRPS27, SERPING1, MRPS6, LYRM4, STX7, CALU, GSTK1, SLC25A15, PRPF8, MT-CO1, A2M, CAT, FKBP15, RAB1B, TMEM87B, CPVL, AGR2, ZFPL1, SLC25A13, CISD2, PPP1CA, RBM27, DNAJC5, GEMIN7, DCXR, LUC7L3, LAMTOR5, TMPO, MAIP1, WDR33, TIMM10, DNAJB14, TMEM59, GRHPR, RRM2, RAB1A, PON2, MRPS28, FAM241B, CNIH4, ASGR2, PDHB, MRPL12, ALDH1A1, ATP9A, APOC3, HNRNPUL1, SLC44A1, RPN1, RCE1, XAB2, ITGB1, COPZ1, LPCAT3, APOO, CWC15, PDIA4, ST7, APOA2, EMC4, SNTB2, DHCR7, MRPL57, NT5E, NSDHL, DDX1, LAPTM4A, TMEM86B, RPS25, IK, DNAJB12, BCAT2, ARL8B, TM9SF3, MAOA, NDUFA10, NACA, TMEM181, TMED5, MYO1B, MRM3, RPS19, SACM1L, HEXA, ACSF2, RPS23, GIGYF2, FUNDC2, SSB, PSMD3, ATP5IF1, TM9SF2, NDUFB1, CHLSN, CYCS, STAM, IGF2BP1, FKBP8, UBQLN2, PDCD5, CLPP, LMBRD1, ATPAF2, KGD4, ACADS, SLC9A6, BPNT2, DHCR24, AP3D1, RAB8A, CD46, FADS2, PIGT, MRPS5, MRPL37, FGL1, SLIRP, PTTG1IP, SLC38A3, SETSIP, MRPS35, ATP5F1E, ADPGK, NME2, NPR2, RTCB, FYTTD1, MARCKS, NDUFA7, SLC4A7, SAP18, TOMM7, ABCD3, GALNT1, TXNDC11, ATP1B3, PLOD2, CTNNB1, SUCLA2, DPY19L3, MT-ND1, BCL2L13, MAGT1, TIMM29, SLC2A1, RCN1, DNAJC11, AP2A1, AMT, RRBP1, SHMT2, TIMM8A, SMIM12, MTX2, DDOST, LPGAT1, SRRM2, SMN1, RPS20, GPD2, SPCS1, FAM3C, CCT6A, KDELR1, SLC6A11, LYRM7, LMTK2, DNAJC10, GEMIN6, SF3A1, SOAT1, VDAC1, CLCN3, YARS2, SDF2L1, FLOT2, YWHAB, SNRPD3, ABCB7, NDUFS6, DARS2, ACTR3, NDUFAB1, PFN1, C5orf15, KTN1, KRT2, THRAP3, MRPL16, DNAJC25, MTX1, TIMM8B, TACO1, BNIP1, SLC7A5, ADRM1, ATP6V1E1, CYB5A, PHGDH, BSDC1, SLC19A3, VTI1A, RBM39, FAM174B, VKORC1, KRT5, ETHE1, ZDHHC5, TUBB8, AKAP1, CTTN, DHRS4, SOD1, CCDC12, ZNF326, BRD3, NME6, NIPBL, RPS14, MGME1, SF3B2, LAMC1, VARS1, ECI2, MRPL19, CHST13, MRPL45
Column: 41467_2021_27511_MOESM4_ESM.xlsx-NS4B_saint_result-PreyGene
Caption: purified DMVs under native conditions and determined their molecular composition by proteomic profiling (Fig. **1**)  Supplementary Dataset 1

Paper: PMC8671429 (part 2 of 4)
